Paper: PMC5346677
Gene lists read by software from the paper's tables and supplementary files (Rummagene). Names were converted to human gene symbols, whatever the organism studied; row order is not kept.

Column: oncotarget-07-78787-s002.xlsx-U87-SYMBOL
Genes (375): ABCA1, ACOX2, ACP2, ACYP2, ADAMTS1, ADGRG1, AHNAK, AIF1L, AKAP11, ALDH1A3, ALKBH2, AMDHD2, ANAPC16, ANG, ANLN, ANXA1, APOL2, ASAP1, ATG14, ATP6V0C, ATP6V0D2, ATP9A, AVEN, BEX2, BUB1, C10orf90, C14orf132, C1orf198, C1orf54, C5AR1, CALR, CAST, CAV1, CCDC12, CCL2, CCNA2, CCNDBP1, CCNQ, CD163L1, CD44, CD9, CDC45, CDH2, CDK5RAP2, CENPF, CENPK, CENPM, CEP55, CERS6, CERT1, CHCHD10, CHMP2A, CHPT1, CIRSR, CITED2, CKAP2L, CKAP4, COA1, COL1A2, COL5A1, COL8A1, COMMD5, COPG2, CPA4, CRABP2, CT45A1, CT45A5, CT83, CTNNAL1, CTSK, CYP4V2, DACT1, DEPP1, DHRS7, DKK3, DLG4, DLGAP4, DNAJB2, DNER, DNTTIP1, DOCK10, DSE, DTD1, DTWD1, DYNLRB1, ECH1, ECI1, EDF1, EIF4B, EIF5, ELOB, ELOF1, ELP3, EML1, EMP1, ENOSF1, ENPP2, ERCC1, EVA1A, EXOSC1, EXT1, EXTL2, F2RL1, FAM111A, FAM222B, FAM43A, FASN, FBXL18, FBXO5, FDCSP, FDFT1, FEZ2, FHL2, FJX1, FLYWCH2, FRAT2, FRMD6, FRMD8, FSTL1, FXR1, GAGE12B, GAGE12C, GAGE12F, GAGE12G, GAGE12H, GAGE12I, GAGE12J, GAGE2B, GAGE2E, GAGE4, GAGE5, GAGE6, GAGE8, GARRE1, GEM, GFPT2, GLRX, GNL3L, GPRC5C, GSTA4, GYPC, H2BC12, H2BC5, HABP4, HAGH, HAVCR2, HK2, HMGCS1, HNRNPUL2, HOXA5, HRAS, HRK, IFI30, IFT20, IFT38, IGFBP1, IGFBP7, IMPDH2, INSIG1, IRF7, IRS1, ISCU, ISOC2, ISY1, IVNS1ABP, KCNJ2, KIAA1191, KIF11, KIF20A, KIF23, KIF5C, KLC1, KLF13, KLHL12, KRTCAP2, KYNU, LAMB1, LAMB3, LAMC1, LCN2, LDHA, LDLR, LIN37, LOXL3, LPIN1, LPXN, LRIG1, LRRN3, LRRN4CL, LSS, M6PR, MAF, MAGEC2, MAP3K7, MATN2, MED8, MEIS2, MELK, MFAP4, MFSD6, MID1IP1, MIDN, MIF4GD, MKNK2, MLEC, MLLT11, MMD, MMP3, MMS19, MOXD1, MRPL19, MRPL52, MRPL54, MSMP, MTMR4, MTMR9, MTSS1, NCAPG, NMNAT2, NNMT, NOL7, NR1H3, NRP1, NUDT14, NUDT5, NUDT9, NUPR1, NUSAP1, OSTM1, PAICS, PAMR1, PARD6A, PARPBP, PBK, PCDHB2, PCLAF, PCNX4, PDGFRB, PEX16, PGAM1, PGAM4, PHLDA2, PKIA, PLAAT3, PLAAT4, PLAC9, PLEKHA2, PLOD2, PLPBP, PLPP5, PLPPR4, PLTP, POLR2F, POLR2G, POR, PPP1R14C, PRDM8, PRDX5, PRPH, PRXL2C, PSENEN, RAB4B, RAB5IF, RAC2, RAD51AP1, RADX, RANGAP1, RBM39, RBM4B, RDM1, RFX5, RHBDD2, RIMS3, RNF181, RPL26L1, RRAD, RRAGA, RTL8B, RTTN, RXRA, S100A11, S100A3, S100A4, S1PR3, SBSN, SCARA3, SCD, SCRN1, SERPINE1, SETD3, SEZ6L2, SH2B3, SIRPA, SKA2, SLC33A2, SLC35E1, SLC35F6, SLC35H1, SLC44A1, SMCO4, SMIM19, SMOC1, SMPDL3A, SMS, SNAI2, SNAP25, SNAPC5, SNRPC, SNU13, SNX21, SPC24, SPDL1, SPINK1, SPOCD1, SPOCK1, SPRR2A, SPRR2D, SPRR2F, SPRYD3, SRGN, SRPK2, STAMBPL1, STK32A, STMN1, SUCLG2, SYNC, SYTL2, TACC2, TAMM41, TCEAL7, TDG, TDO2, TFIP11, TFPI, TGFBI, TK1, TM4SF19, TMBIM1, TMEM119, TMEM208, TMEM98, TMPRSS15, TOP2A, TRIP13, TSC1, TSC22D3, TTC3, TUBB2A, TYMS, UBE2L6, UHRF1, UNC50, UTP4, VAC14, VCAN, VCX, VCX2, VCX3A, VCX3B, VGF, VIRMA, VRK3, WDR74, WHR1, WLS, YPEL3, YWHAB, ZC2HC1A, ZC3H11B, ZEB2, ZIC2, ZNF281, ZNF33B, ZNF593, ZNHIT1

Column: oncotarget-07-78787-s003.xlsx-U251-SYMBOL
Genes (459): AARS1, ABLIM1, ABTB2, ACACA, ACAT2, ACBD3, ACYP2, ADD3, ADI1, ADM, AIF1L, AKAP12, AKIRIN2, AKR1B1, AKR1B10, AKR1C3, ALDH3B1, AMOT, ANAPC15, ANKRD22, ANXA2, ANXA2R, AP3M2, APBA2, APCDD1, APEX1, ARB2A, ARHGAP21, ARSB, ASB1, ASB9, ATF4, ATG5, ATP1B3, ATP5F1E, ATP5MC1, ATP5PB, BAMBI, BCAS4, BEX1, BEX2, BIRC2, BLVRB, BORCS7, BRI3BP, BRSK1, BTG1, BTG2, BTG3, CADM1, CALD1, CASP1, CCAR2, CCDC97, CCN1, CCN2, CCNH, CCNQ, CD44, CD59, CD68, CDCA7, CDR2L, CEBPB, CEBPD, CEND1, CERK, CFL1, CGNL1, CHMP2A, CIART, CLCF1, CLGN, CLINT1, CLN5, CMIP, CNR1, CNTNAP1, COA3, COL11A1, COL12A1, COMMD2, COMMD3, COMMD4, CORO1C, COX16, CPNE3, CRELD1, CRTC3, CRY1, CSRP1, CTBS, CTSB, CTSH, CUL4B, CWF19L1, CXCL2, CXCL8, CYB5R2, CYCS, CYSTM1, DAP, DAPK2, DBI, DBNDD2, DCPS, DCTPP1, DDOST, DDX10, DEF8, DENND2B, DENND5B, DEPP1, DGCR6L, DHCR24, DHCR7, DHX9, DLG4, DNAJC12, DNAJC4, DOCK1, DOK5, DPAGT1, DPM3, DPP3, DPYD, DUSP10, DUSP12, DUSP5, DUT, EBPL, ECHS1, EEF1A2, EEF1D, EFHD2, EGR1, EHD4, EIF1B, EIF2AK2, ELOB, ELOVL4, ELOVL6, EMC7, EML1, ENC1, EPHA3, EPHA4, EPM2AIP1, EWSR1, EXOSC8, EZR, FABP7, FAH, FAHD1, FAM117B, FAM89B, FAT3, FGF12, FGFR3, FGGY, FHL1, FOXO4, FTH1, FZD4, FZD8, GAD1, GADD45A, GALNT10, GAS1, GAS7, GASK1B, GCLC, GCLM, GDF15, GFAP, GFPT1, GFPT2, GINS2, GNA13, GNG11, GNG12, GPC1, GPC4, GPM6A, GPM6B, GPNMB, GRINA, GSN, GSTP1, GTF2F2, GTF2IRD2B, GYPC, H1-0, H2BC9, HEXB, HIGD2A, HMGCS1, HNRNPA0, HNRNPA2B1, HNRNPM, HRCT1, HS6ST2, HSPA1B, IBTK, IDS, IFI6, IFRD1, IGBP1, ISG20, ITGA5, ITGB4, ITPK1, ITPKA, ITSN1, JAG1, KANSL1, KAT2A, KDELR2, KDELR3, KHDRBS3, KIFC2, KLF11, KRT15, KRT81, LARP6, LBH, LGR6, LMCD1, LRRC37B, LSM7, LSS, LYPD1, LYPLAL1, MACF1, MAP4K4, MAPRE3, MARCKSL1, MCC, MCCC1, MCM4, MCM5, MCM6, MGP, MID1IP1, MPDU1, MRGBP, MRPL23, MRPL33, MRPL43, MRPL53, MRPS21, MRPS30, MSI2, MSRB1, MSX1, MT1F, MT1H, MT3, MTFR1, MVP, MXRA7, MYH9, MYOF, NBL1, NBPF10, NBPF20, NCOA6, NCOA7, NDUFA6, NDUFB7, NELFCD, NES, NFE2L3, NFIB, NGRN, NIBAN2, NIPAL3, NOMO2, NONO, NTN4, NUAK1, NUAK2, NUCB2, NUPR1, NWD1, PACC1, PAPSS1, PARP12, PARP2, PATL1, PCBD1, PCDHGB6, PCK2, PDE5A, PDGFC, PDPN, PEDS1, PER2, PER3, PEX6, PFDN5, PGM5, PHACTR4, PHLDB2, PLAAT4, PLCB1, PLXNA2, PMAIP1, PMEPA1, PMP22, PODXL, POFUT2, POLR2F, POLR2L, POP5, POPDC1, POPDC3, PPIA, PPM1F, PPP6R2, PRADC1, PREP, PRICKLE4, PRMT2, PRPSAP1, PRSS23, PRSS35, PSMB4, PSME2, PTPRN2, PTPRZ1, PTRHD1, PYGL, PYROXD2, RAB23, RAB31, RAB3IL1, RAB3IP, RAB4A, RALY, RASD1, RBCK1, RBM14, RBM4, RBM47, RBM4B, RCAN1, RDH10, REXO2, RHEB, RHOB, RPL13A, RPL22, RPL23A, RPL7A, RPN2, RPS21, RPS4X, RPS6KB1, RPS9, RPUSD4, RRAGD, RUNX2, S100A13, SAT1, SCD5, SDCBP, SDHC, SEC31A, SEL1L3, SELENOK, SELENOS, SERGEF, SFRP1, SH3BGRL, SHB, SIL1, SKIC8, SKP1, SLC1A3, SLC20A1, SLC27A3, SLC2A12, SLC39A3, SLC44A2, SLC6A6, SMAD6, SMG7, SMIM14, SMIM7, SMOX, SNRNP25, SNX7, SOCS2, SPAG9, SPIRE1, SRRM1, SRSF3, SRSF7, SRSF8, ST6GALNAC2, STARD13, STK26, SUB1, SUZ12, SVBP, SYNM, TAF9B, TAP2, TBC1D14, TBC1D31, TENT5A, TFG, TFIP11, TGIF1, THBS1, TIMM8B, TMED5, TMED7, TMEM120A, TMEM140, TMEM141, TMEM154, TMEM158, TMEM209, TMSB15A, TMT1B, TNFRSF21, TNS3, TOMM6, TPBG, TPD52L1, TPRG1, TRAPPC2L, TSKU, U2AF1L4, UBE2L6, UCHL1, UHRF1, UPRT, URM1, UTP6, VCL, VCP, WAC, WARS1, WBP1L, WDCP, WDR33, WLS, WSB1, XBP1, YARS1, YWHAH, ZFAND2A, ZFP36L1, ZNF146, ZNF511, ZNHIT1
